Source: Rummagene, which extracts columns of genes from supplementary tables. Genes are given as human symbols even where the study used another organism, and not in the table's order.

Genes (9): ARHGEF15 C2 C3 C4A C5 C6 C7 C9 PC
Column: molecules-14-04414.nxml--Compound
Caption: Cytotoxic assay was evaluated [18] against three cell lines. The results (**Table 3**)  Cytotoxic activity of P. debilisHepG2PCPEC2C3C4C5C6C7C8C9E3.6E4E5Etoposide

Paper: PMC6255371
